Paper: PMC6532207 (part 1 of 2)
Source: Rummagene, which extracts columns of genes from supplementary tables. Genes are given as human symbols even where the study used another organism, and not in the table's order.

Column: 12864_2019_Article_5797.nxml--Upstream_regulator
Caption: There were 6**4**  Predicted upstream regulators of endometrial genes differentially expressed at week 9 (day 13 of the estrous cycle) in response to WK1_PC2Bacterial productsMma_DMAGbEnterotoxin BLipopolysaccharidePeptidoglycanInterleukinsIL1IL1AIL1BIL6IL10RAIL17ATumor necrosis factorToll-like receptorsTLR3TLR4TLR5TLR7TLR9
Genes (10): IL10RA, IL17A, IL1A, IL1B, IL6, TLR3, TLR4, TLR5, TLR7, TLR9

Column: 12864_2019_5797_MOESM2_ESM.xlsx-Supplementary_Figure_1-Unnamed_13
Caption: CycW5 cows, respectively, there was an overlap of 39 genes that represented 3 and **2**  Figure S1. Linear regression of 39 endometrial genes differentially expressed in lactating dairy cows between week 5 and week 9 postpartum in cows that were either cycling or non-cycling by week 5. Figure S2. Linear regression of 21 endometrial genes differentially expressed at week 5 and week 9 postpartum between lactating dairy cows that were either cycling or non-cycling at week 5. Figure S3. Linear regression of 27 endometrial genes differentially expressed in lactating dairy cows at week 5 and 9 postpartum in response to the endometrial microbiota at week 1 (WK1_PC1). (XLSX 174 kb)
Genes (36): ARHGDIB, ASAH1, BFAR, BLNK, C8orf34, DCBLD2, DPP10, ENPP3, FAM217A, FANCC, IGSF5, IL17RA, LRRN1, MCOLN2, MEP1B, MREG, MT-CYB, MT-ND3, NIBAN2, NKRF, PARN, PFKFB3, PI16, PLA2G10, PRKRA, RASGEF1B, RNF157, SGCD, SGK1, SGMS1, SLC1A1, SNX31, SOWAHB, TMEM144, TMEM192, UBALD2

Column: 12864_2019_5797_MOESM2_ESM.xlsx-Supplementary_Figure_2-Unnamed_15
Genes (18): ABCB5, ACTRT3, ANKS4B, AREG, ATP8A1, CAMK1G, CDH5, COQ6, EMX2, HPS4, LEF1, LMTK1, NR2F1, NT5DC3, PIP5K1B, RANBP6, TPD52, TPK1

Column: 12864_2019_5797_MOESM2_ESM.xlsx-Supplementary_Figure_3-Unnamed_16
Genes (25): ACVRL1, AGER, ANKRD2, ARHGAP42, B3GNT5, CACNB1, COQ6, EGFL8, FAT2, GLTPD2, GRK3, HPS4, INPPL1, KDM1B, LEF1, MAB21L2, NAPA, NRIP2, PLEKHH3, PLEKHS1, RDH5, SGCD, SMARCAL1, SOX15, TBKBP1

Column: 12864_2019_5797_MOESM1_ESM.xlsx-Table_S2-Unnamed_4
Caption: The relative abundance of each OTU is provided in Additional file **1**  Table S1. Relative abundance of operational taxonomic units in endometrium of postpartum dairy cows. Table S2. Endometrial genes differentially expressed at week 5 postpartum between cycling and non-cycling dairy cows. Table S3. Endometrial genes differentially expressed in dairy cows at week 5 postpartum in response to WK1_PC1 microbiota principal component. Table S4. Endometrial genes diffentially expressed in dairy cows at week 5 postpartum in response to WK1_PC2 microbiota principal component. Table S5. Endometrial genes differentially expressed in dairy cows at week 5 postpartum in response to WK5_PC1 microbiota principal component. Table S6. Endometrial genes differentially expressed in dairy cows at week 5 postpartum in response to WK5_PC2 microbiota principal component. Table S7. Endometrial genes differentially expressed between weeks 5 to 9 postpartum in dairy cows not-cycling at week 5 and cycling at week 9 (day 13 of the estrous cycle). Table S8. Endometrial genes differentially expressed between weeks 5 to 9 postpartum in dairy cows cycling at week 5 and 9 (day 13 of the estrous cycle).Table_S9. Endometrial genes differentially expressed at week 9 postpartum (day 13 of the estrous cycle) between dairy cows cycling and not-cycling at week 5 postpartum. Table S10. Endometrial genes differentially expresed in dairy cows at week 9 postpartum (day 13 of the estrous cycle) in response to WK1_PC2 microbiota principal component. Table S11. Endometrial genes differentially expressed in dairy cows at week 9 postpartum in response to WK9_PC2 microbiota principal component. Table S12. Endometrial genes differentially expressed in dairy cows at week 9 postpartum (day 13 of the estrous cycle) in response to WK1_PC1 microbiota principal component. Table S13. Endometrial genes differentially expressed in dairy cows at week 9 postpartum (day 13 of the estrous cycle) in response to WK5_PC1 microbiota principal component. Table S14. Endometrial genes differentially expressed in dairy cows at week 9 postpartum (day 13 of the estrous cycle) in response to WK5_PC2 microbiota principal component. Table S15. Endometrial genes differentially expressed in dairy cows at week 9 postpartum (day 13 of the estrous cycle) in response to WK9_PC1 microbiota principal component. (XLSX 1008 kb)
Genes (689): A4GNT, AAK1, ABCB5, ABCC1, ABCC3, ABCD3, ABCG1, ABLIM1, ABRACL, ACADSB, ACO1, ACP3, ACSL3, ACSL4, ACTRT3, ADAM12, ADAM20, ADIPOR2, ADORA2B, AFF1, AGR3, AGTPBP1, AIFM1, AIMP1, AK5, AKAP10, AKAP11, AKAP13, AKIRIN1, ALDH18A1, ALG8, AMACR, AMBP, AMZ1, ANKIB1, ANKRD2, ANKRD33B, ANKS4B, ANO1, AOX1, AP1S2, APC, ARAP2, ARCN1, AREG, AREL1, ARFGEF2, ARHGAP26, ARMC8, ARSJ, ASGR2, ASIP, ATF7, ATOH8, ATP13A3, ATP13A5, ATP6V1A, ATP6V1H, ATP8A1, ATPAF2, ATXN1, AUTS2, AZGP1, B3GNT5, B4GALNT2, B4GALT4, BAIAP2L1, BCL2, BDH1, BICDL1, BLTP2, BPIFA1, BPIFB1, BRINP1, BSPRY, BTF3, C12orf43, C12orf71, C1orf174, C1orf210, CAB39L, CACNA2D4, CADM1, CALHM2, CAMK1G, CAMK2B, CAMK2N1, CAMKMT, CCDC61, CCN5, CDC42EP3, CDC42SE2, CDC50B, CDC7, CDH5, CDIP1, CDR2, CDRT4, CEACAM1, CENPC, CENPL, CEP170B, CEP85L, CERS6, CGRRF1, CHDH, CHKA, CHMP4B, CHP1, CHST2, CHURC1-FNTB, CITED4, CLCN3, CLDN1, CLDN7, CLSTN3, CLTA, CLTC, CMBL, CMTM7, CMTM8, CNDP1, CNDP2, COG5, COL14A1, COL4A3, COL4A4, COQ10A, COQ6, CORO2A, COX11, CPED1, CPM, CPNE2, CRHR1, CRYBG1, CRYBG2, CSGALNACT1, CSTA, CTNNB1, CTTN, CYB5B, CYLC1, DAGLA, DCAF17, DCXR, DDX25, DEGS2, DENND4C, DERL2, DHRS11, DISP3, DKC1, DLD, DLG1, DLG5, DLST, DNAJC16, DOK6, DPY19L4, DSC3, DSCAM, DYDC1, DYNC1I1, EAF1, EDEM1, EDNRA, EEF2, EFNB2, EIF2B2, EIF3D, EIF3E, EIF3F, EIF3G, EIF3H, EIF4B, EIF5A2, ELN, ELOVL2, ELOVL6, ELOVL7, EMX2, ENPP1, ENPP3, ENPP4, ENPP5, EOGT, EPHA1, ERGIC3, ERN1, ESR2, EVI5, EXOC8, EZR, F2RL1, F3, FAM110B, FAM151A, FAM162A, FAM20C, FAM53B, FDFT1, FERMT1, FGD5, FGFR1OP2, FGFR2, FHIP2A, FITM2, FKBP5, FLVCR2, FMNL2, FMO2, FOXA1, FOXF1, FOXP4, FOXRED2, FREM1, FST, FUCA1, FUT2, FXYD6, FZD5, GAD1, GAL3ST1, GALE, GAS6, GBF1, GCC2, GDF7, GDPD1, GHDC, GHRH, GIPC2, GJA4, GJB1, GJB3, GJB4, GJB5, GK5, GM2A, GMNN, GNMT, GNPNAT1, GOLGA1, GOLGA3, GOLGA4, GPHN, GPM6A, GPR19, GPX2, GRIA3, GRIN1, GRIN3B, GRWD1, GSG1L, GYS1, HEATR5B, HECTD1, HIF3A, HINT2, HK2, HOXC11, HOXD10, HPGD, HPS4, HR, HSD17B10, HSD17B12, HSD17B2, HSPA1L, HSPB1, HTT, IDE, IDH2, IGF2BP1, IGFBPL1, IGSF11, IL6ST, ILDR1, IMP3, INSYN1, INTS2, IPO8, IPPK, ITGA2, ITGA6, ITGB4, ITPRIPL1, JAG1, JAM2, JARID2, JAZF1, KARS1, KBTBD8, KCNH7, KCNK1, KCTD14, KCTD17, KDF1, KDM1B, KDSR, KGD4, KIAA1549, KIAA1671, KIF12, KLHL14, KLHL42, KMT2D, KNSTRN, KRT8, KRTDAP, L3HYPDH, LAMA1, LARP4, LARP4B, LAS1L, LCMT1, LDB1, LDLR, LEF1, LMAN1L, LMLN, LMOD2, LMTK1, LPCAT2, LPCAT3, LRAT, LRP2, LRRC15, LRRC2, LRRC26, LRRC42, LSS, LTN1, LY6E, LYAR, MACF1, MACROD1, MAP2K5, MAT1A, MCCC2, MCFD2, MCM7, MCRIP2, MCUB, MED10, MEIOB, METTL13, MICAL2, MINPP1, MKNK1, MLIP, MLPH, MMGT1, MMUT, MOGAT1, MPP7, MRPL10, MRPL11, MRPL19, MSX2, MTERF2, MTMR9, MTOR, MYH3, MYO1A, MYO1B, MYOF, MYOT, NAMPT, NANP, NDFIP2, NDST1, NEBL, NELFE, NEURL2, NHLH2, NIP7, NLK, NOL9, NOP53, NR2E1, NR2F1, NRCAM, NRG2, NSA2, NSDHL, NSF, NT5DC3, NUDCD3, NUDT5, NUP160, NUP205, NUP58, NUP88, NXPE3, NXT2, OGDH, OR9Q2, OSBPL10, OSTM1, OVCA2, P2RX3, P2RY2, P4HA3, PABPC1, PAK1, PALMD, PALS1, PANK3, PBRM1, PC, PCBP2, PCSK4, PCYT1A, PDE1A, PDE4D, PDP2, PDZD8, PDZK1, PDZK1IP1, PECR, PEPD, PFKFB2, PGAP6, PGF, PHGDH, PHTF2, PIGA, PIK3CB, PIP5K1B, PKP1, PLA2G3, PLEKHG1, PLEKHH1, PLEKHH3, PLLP, PLS1, POC1B, PPARGC1B, PPM1F, PPM1H, PPP1R18, PPTC7, PRDM2, PRG3, PRKCG, PRP4K, PRR5L, PRRG1, PRRG2, PRXL2A, PSCA, PSMA2, PTAR1, PXMP4, PYGL, QNG1, QRICH2, RAB25, RABGEF1, RABGGTA, RANBP6, RAPGEF5, RARA, RASA3, RASAL1, RASEF, RBFOX3, RBM26, RBM47, RBPMS, RCCD1, RDH10, REEP2, RETREG2, RFFL, RHCG, RHOBTB3, RIC1, RNASE10, RNASE11, RNASE9, RNF11, RNF125, RNF24, ROBO4, RORB, ROS1, RPL14, RPL18A, RPL19, RPL23, RPL24, RPL32, RPL34, RPL37, RPL37A, RPS28, RPS5, RPS6KA1, RPS7, RPS8, RREB1, RSPRY1, RTN4RL2, RTP3, S100A2, S100B, SAMD11, SAMD8, SCARA3, SCFD1, SCN4B, SCP2, SDR16C5, SEC14L1, SEC14L4, SEC24A, SEC31A, SEL1L3, SELENOS, SEMA3E, SEMA4D, SERPINA1, SERPINA5, SERPINB5, SETD7, SFTPA1, SGK2, SGMS2, SHISA2, SKIC3, SLC13A5, SLC15A1, SLC16A12, SLC17A5, SLC18A2, SLC19A2, SLC23A1, SLC25A29, SLC25A33, SLC25A45, SLC27A4, SLC28A3, SLC29A2, SLC30A10, SLC30A5, SLC30A6, SLC30A9, SLC31A2, SLC33A1, SLC38A1, SLC50A1, SLC67A1, SLC7A4, SLPI, SMAD7, SMIM14, SMIM3, SMOX, SMPD3, SMS, SNX27, SOCS5, SPATS2L, SPDYC, SPOPL, SRXN1, SSBP2, SSBP3, STARD4, STRN, STRN3, SUCO, SUMF1, SUSD2, SVOPL, SYNGR1, SYVN1, TACR2, TAF7L, TBC1D2B, TBC1D30, TBPL1, TCEA3, TCF12, TCF7L1, TCTN3, TEC, TENM3, TFAP4, TFDP2, TFE3, TGIF2, THAP5, TIPARP, TLL2, TLNRD1, TM9SF3, TMED4, TMEM125, TMEM131L, TMEM144, TMEM169, TMEM171, TMEM210, TMEM213, TMEM223, TMEM79, TMF1, TNFRSF1A, TNFRSF25, TNFRSF8, TOR1B, TPCN1, TPD52, TPD52L1, TPK1, TPM1, TPMT, TRAPPC14, TRIM2, TRIM9, TRIO, TRPM3, TRPM6, TSPAN13, TSPAN14, TSPYL6, TST, TSTD1, TTC19, TTC22, TTC39A, TTC39B, TTPAL, TTYH2, TUSC1, TXNRD1, UBAP2, UBIAD1, UBXN6, UBXN7, UGGT1, UGT2A3, USP31, USP43, USP46, VCF1, VEPH1, VIL1, VIPR1, VIPR2, VPS13D, VPS18, VPS53, VSIG1, VWF, WFDC2, WIPF3, WNT11, WNT16, WNT4, WSCD1, XPNPEP1, XRCC3, XRCC5, YEATS2, YPEL1, ZBTB7B, ZBTB7C, ZC3HC1, ZFP69, ZKSCAN2, ZMAT5, ZNF219, ZNF277, ZNF322, ZNF385C, ZNF407, ZNF436, ZNF462, ZNF473, ZNF503, ZNF507, ZNF697, ZNF793, ZSCAN21

Column: 12864_2019_5797_MOESM1_ESM.xlsx-Table_S3-Unnamed_4
Genes (460): ABCE1, ABL2, ACE, ACOT11, ACTMAP, ACVRL1, ADCK1, AFAP1, AGER, AGFG2, AKAP13, ALCAM, ANAPC13, ANKFY1, ANKRD17, ANKRD2, ANKRD50, ANKS3, AQR, AR, ARFGEF2, ARHGAP26, ARHGAP28, ARHGAP42, ARID2, ARMC8, ASTN1, ATE1, ATF6, ATG9A, ATP2B4, ATP6AP1, ATP6V0B, ATRNL1, AURKC, B3GAT3, B3GNT5, BAG6, BBX, BCKDHA, BIRC6, BLTP2, BRWD3, BTBD7, C14orf93, C8orf34, CACNA1A, CACNA2D1, CACNB1, CAMK2A, CASKIN2, CASP8AP2, CBL, CBLB, CCDC120, CCDC38, CCDC61, CCDC9, CCP110, CDC34, CDC42BPA, CDH5, CDIP1, CDK10, CDK12, CDK5RAP3, CEP85L, CEP89, CEP97, CLASP1, CLCN5, CLCN6, CLPP, COASY, COG5, COQ6, COXFA4L2, CPD, CPNE3, CPTP, CREB1, CRYBA4, CSNK1G1, CTDSPL2, CUL5, CXXC1, CYP7B1, DAAM1, DCBLD2, DDX28, DDX41, DHX29, DHX33, DHX34, DLL1, DMXL2, DPY19L3, DST, DUSP18, DYRK2, EARS2, EEFSEC, EEIG2, EGFL8, EIF5A2, ENOSF1, ENTPD7, EPHA4, EPHX1, EPM2A, EPN1, ERC1, ERN1, ESAM, ESR1, EXOC5, EXOC6B, FAM120C, FAM124A, FAM168A, FAM184A, FAM187B, FBXW4, FER, FKTN, FLAD1, FMNL2, FOXN2, FZR1, GAA, GCC2, GEMIN8, GGA1, GGT5, GJA4, GLG1, GLI3, GLTPD2, GMEB2, GNAT1, GOLGA3, GOLGA4, GRK3, GRN, GTF3C5, GXYLT1, HGS, HIPK1, HIPK2, HNF1A, HOMER1, HPS1, HPS4, HSF5, IDE, IDS, IFNAR1, IFT80, IGF1, IL17RA, IL17RD, IL6ST, INO80, INPP5K, INPPL1, INTS2, IPPK, ITFG2, ITGA9, ITGAV, KDM1B, KIAA1671, KIDINS220, KIF26B, KIRREL1, KRT35, LAMA4, LAMC1, LAMP1, LARGE2, LARP1, LARP4, LCLAT1, LEF1, LGALS3BP, LIMD1, LMLN, LMO3, LRP10, LRRC8B, LUZP1, LYL1, MAB21L2, MACF1, MAGIX, MAP1B, MAP2K7, MAP3K11, MAP7D3, MAPK11, MAPK12, MAPRE3, MCRIP1, MED1, MED23, MIGA1, MINK1, MKNK2, MOB1A, MPG, MPI, MRPL10, MRPS18B, MSMP, MST1, MTCL2, MTF2, MTMR9, MTREX, MYLK3, NAA60, NAPA, NCAPH2, NCOA3, NDOR1, NECTIN2, NELFCD, NF1, NFATC3, NIP7, NOL9, NOP53, NOSIP, NOTCH2, NQO2, NR1H2, NRIP2, NSD1, NT5DC3, NUP160, OR7D2, ORAI1, OS9, OVCA2, OVCH2, P2RY1, PALM2AKAP2, PANX1, PAPPA, PARN, PBRM1, PBXIP1, PCDHB15, PCED1A, PCSK4, PCYT1A, PDE10A, PDE5A, PDE8B, PDS5B, PEAK1, PGM2, PHKA2, PIGA, PIGL, PLEKHH3, PLEKHS1, PNPLA2, POFUT1, PPARGC1B, PPP1R26, PPP1R35, PPP1R37, PPP2R5E, PPP4C, PRDM5, PRICKLE2, PRKAB1, PRKD3, PRKDC, PRKG1, PRMT2, PRR14, PRR14L, PRR19, PSD3, PTPN11, PTPN23, PTPRD, PTTG1IP, PXN, QSER1, RABEP2, RANBP6, RBM26, RBMS3, RBPJ, RDH5, RECQL5, RETREG2, REXO1, RFX3, RFXANK, RGP1, RHBDD2, RIC1, RIOK1, RNASE10, RNF24, RNF4, RNGTT, ROCK2, RPF2, RPP40, RRP8, RTCB, RTKN2, RUSF1, RXRB, SACS, SAMD4A, SAMD8, SAP25, SCAMP4, SCML2, SCUBE3, SEMA4G, SENP5, SERTAD2, SETBP1, SETD5, SETD7, SF1, SF3A1, SGCD, SGMS1, SGTB, SH3PXD2A, SIK2, SIRT2, SIRT3, SKIC3, SLAIN2, SLC12A7, SLC23A2, SLC26A11, SLC26A2, SLC2A13, SLC35B4, SLC35D1, SLC35D4, SLC39A11, SLC4A8, SMAD5, SMARCAL1, SMC1A, SMIM24, SOCS7, SOD3, SOX15, SOX18, SPINK4, SPNS1, SPRED2, SPSB2, SRD5A3, SREK1IP1, SRGAP3, SRPK1, ST8SIA1, STAG1, STRN, TAF2, TARS2, TBC1D2B, TBKBP1, TBL1XR1, TCF25, TCF4, TENM3, TFAP4, TFDP2, TGFBR1, TIAM1, TMEM115, TMEM132A, TMEM134, TMEM175, TMEM234, TMEM26, TMEM9, TMEM94, TMOD4, TMSB4Y, TMTC3, TMUB2, TNRC6B, TNRC6C, TP53BP1, TPRA1, TPRG1L, TPST1, TRAF4, TRAF7, TRAFD1, TRAK2, TRAPPC13, TRIM44, TRMT6, TRPS1, TSC22D4, TSPAN15, TTBK2, TTL, TTPAL, TXNRD2, TYW1, U2AF2, UBALD2, UBXN6, UBXN7, UGGT1, USF2, USP20, USP31, VAC14, VPS13D, VPS18, VPS8, VWF, WASHC1, WBP1, WBP2, WDR7, WIPI2, WRN, XPNPEP3, XRCC1, XYLT1, YJU2B, YTHDC2, ZBTB39, ZKSCAN2, ZNF214, ZNF219, ZNF322, ZNF354C, ZNF358, ZNF407, ZNF449, ZNF496, ZNF507, ZNF574, ZNF618, ZNF687, ZNF713, ZNF784, ZNF793, ZNF84, ZYG11B

Column: 12864_2019_5797_MOESM1_ESM.xlsx-Table_S4-Unnamed_4
Genes (120): ABCA5, ACBD3, ACMSD, ADGRL3, AGR2, AK5, ALOX12B, ARHGEF16, ARMH1, ATPAF2, BPIFB2, BRINP3, BTBD17, C7, CACNA1E, CAV3, CCDC198, CDCA7, CDH16, CES1, CHST4, CLCA1, CNTRL, COQ6, CRISP3, CXCL17, DACT2, DBX2, DCT, DEFB124, DLK2, DRGX, ELN, ELOVL2, ERLN, ESYT3, FAM217A, FANCC, FGF5, FGF7, FHL5, FOXA1, FOXC2, FREM2, GAL3ST1, GATA5, GHRH, GLTPD2, GRHL2, HAND1, HEY2, HHLA2, HKDC1, HNF1A, HOXC9, HPD, HTR2A, IRX5, KANK1, KLHL14, KLK8, KRT23, LARGE2, LEF1, LGI2, LGR4, LINGO4, LPCAT2, LPL, LRRC14B, LRRN4, LYPD2, MAP3K15, MAP7, MAPRE2, MEOX2, MGAT4C, MPC1, MSTN, MUC5B, NETO1, NHLH2, NKX2-2, OVCA2, PDGFRL, PDLIM1, PDYN, PEX11G, PIGV, PKHD1, PKP3, PLCH1, POU6F2, PPP1R3A, REM1, RFLNA, RHPN2, RNF43, RRAGC, SAP18, SCN1B, SCRN3, SEC14L4, SFTA2, SGPP2, SLC14A2, SLC22A2, SLC6A18, SLC9C2, SNRPA1, SNX31, SOX2, SUN5, TAAR1, TMIGD1, TMPRSS3, UGT1A1, VIPR1, VMO1, ZMYND8

Column: 12864_2019_5797_MOESM1_ESM.xlsx-Table_S5-Unnamed_4
Genes (79): AAMDC, ABCA12, ACE, ACTMAP, AFF1, AHRR, AK5, ANKRD17, ATRAID, BMAL2, C2CD3, CACNA1A, CACNA1E, CASK, CCDC136, CLASP1, CLCN5, CNTRL, COL4A3, COL4A4, DST, DTX1, DUSP18, EDA2R, EDEM1, EGFL8, FAM168A, FER, FKTN, FLAD1, GATA5, GLI3, GPR88, GRK3, HECW2, HGS, HIPK2, HOXC9, HUWE1, IDS, KIF26B, KIRREL1, LEF1, LMO3, LYL1, MACF1, MAP1B, MAVS, MYO5A, NOTCH2, NSD1, NT5DC3, NXPH2, OR7D2, PBXIP1, POU2F1, PRDM4, PRELID2, PTPN11, RBMS3, RFLNA, RRP8, RXFP3, SACS, SCN8A, SLC26A11, SLC30A4, STKLD1, TBX15, TEAD1, TMEM63A, TNIK, TNRC6B, UBAC1, UBASH3B, VWF, ZNF514, ZSCAN20, ZYG11B

Column: 12864_2019_5797_MOESM1_ESM.xlsx-Table_S6-Unnamed_4
Genes (48): BMP5, BPIFB2, CAMK1G, CAV3, CRISP3, DACT2, DBX2, DCT, DDIAS, DEFB124, DHRS1, DLX5, DRGX, EPM2A, FCAMR, GRHL2, HEY2, HOXC6, HSD17B3, HTR2A, KANK1, KCNS1, KCNT2, KLHL14, KLHL38, LARGE2, LPL, LRRN4, MEOX2, NRIP2, OR2AE1, PKP3, PLCH1, POU6F2, PPP1R3A, RHPN2, SCN1B, SEC14L4, SFTA2, SLC22A2, SNX31, STRA8, SUN5, TMEM196, TUBAL3, UBL4B, VIPR1, VWF
